Paper: PMC3319643
Source: Rummagene, which extracts columns of genes from supplementary tables. Genes are given as human symbols even where the study used another organism, and not in the table's order.

Column: v1.xml-Table_2-Unnamed_0
Genes (8): GPR155, RPS6KB1, CYFIP2, FMR1, EIF4EBP1, CYFIP1, JAKMIP1, RPS6KB2
